Source: Rummagene, which extracts columns of genes from supplementary tables. Genes are given as human symbols even where the study used another organism, and not in the table's order.

Genes (10): SCN5A TNNT2 HCN4 CD34 NPPA NKX2-5 BMP4 TBX3 MYH11 SHOX2
Column: 41467_2024_54337_MOESM11_ESM.xlsx-Figure_9c-Figure_9c

Genes (8): TNNT2 NPPA SHOX2 NKX2-5 NR2F2 SCN5A TBX3 MYL2
Column: 41467_2024_54337_MOESM11_ESM.xlsx-Supplemental_Figure_5a-Supplemental_Figure_5a

Paper: PMC11603134 (part 5 of 5)
